Paper: PMC6745489 (part 1 of 2)
Source: Rummagene, which extracts columns of genes from supplementary tables. Genes are given as human symbols even where the study used another organism, and not in the table's order.

Column: main.nxml--Gene
Caption: and copy number data into gene-level annotations for each of our 10 patient tumors (**Table 2**)  Summary of genes which were mutated in resistant sub-clones across multiple patients and CNV affecting those genes# Patients: MutationAPCTP53ABCA13MUC16THSD4ACTG2BTBD11CNTNAP5DSPPFUT9ITIH5KRASKRTAP5–5LILRB4MAGEC1MC2RMIA2OGFRPRKG1PRODH2PTENRELNSDK1SORCS1SPRR1BTNS1WIPF3XIRP2ZNF493ZNF835
Genes (29): THSD4, WIPF3, MAGEC1, ZNF835, KRAS, LILRB4, OGFR, FUT9, CNTNAP5, MUC16, MC2R, MIA2, XIRP2, ITIH5, ABCA13, TP53, DSPP, SORCS1, PRODH2, RELN, ACTG2, PTEN, PRKG1, APC, TNS1, SDK1, ABTB3, ZNF493, SPRR1B

Column: mmc2.xlsx-sheet1-gene
Caption: number data from SNP arrays to profile the sub-clonality of each tumor (Figure 1, **Supplemental Table 2**)  Supplemental Table 2Complete list of all mutations in sub-clones across all tumors
Genes (1939): KLHL3, A2ML1, HTR4, CFAP54, INTS5, AHCY, ACYP2, HMGCS2, CDCA2, YIPF7, DCLK1, TNFRSF11B, PID1, KIAA2012, SLC4A5, SNRPD2, H3C3, DAAM2, SYT15, EMC8, MYH11, AKAP6, NLRC5, FBXW7, VWA3B, FAM76B, MYH15, TOGARAM1, SPRR3, GRB10, RMDN1, USP35, BICD2, SMIM43, PHF20L1, SERPINA12, CSF3R, WDR20, RASGRP2, ATP2A3, SMAD3, CEP112, CC2D1A, RP1L1, MUC17, WHRN, BHLHE41, ZNF83, THAP4, KHDC1, ERVH48-1, RREB1, MRPS9, GATA5, TAAR5, INSIG1, CHD6, EPB41L3, TMEM132D, MYO1C, PROX1, MIOX, ENO4, AOX1, KALRN, FAM50B, SYNE1, RFX6, CATSPERD, TJP1, CCDC92, MDGA1, CCDC102A, PLPP6, GIPC3, EPHB3, KMT2C, RNF150, ATL2, SPACDR, RORB, TP53, IPO11, ROR2, GDAP1L1, SACS, SLC4A2, RAP1B, TMTC1, BANK1, SOAT2, COL6A6, SPACA7, MFSD11, PIGG, SORCS1, TMEM221, KDM6B, AGBL3, KIT, ALG14, DMD, ANXA9, DOCK4, AURKC, DUSP21, TTC16, HECW2, COL21A1, HMGXB4, C20orf141, DMRT3, RGS9, SLITRK5, OR7G1, LRRC28, THRB, SNTG2, MYPN, PTPRF, S1PR3, HEXA, CUX1, TPR, EEF2K, DHCR7, FREM3, BCL11B, JAK3, RBFOX3, SEPTIN5, PRR14, LRBA, NLRP12, PKHD1, HOXA13, OR5T2, FBLN2, NFIB, XIRP2, SLC12A5, SMAD4, MUC5B, IRX1, WSCD2, PKD2, ERP27, FAAP20, GLT6D1, XPO4, SLC45A3, SPTA1, PAX1, TNC, NEUROD4, TNS1, MAPK9, C3, ARHGAP31, RYR1, FBXO4, OR52R1, PASD1, RSAD1, IGBP1, OR7D4, ROBO2, NFASC, UTP20, NPBWR1, GTF2A1, SMG7, MEGF6, SLC9A4, IGSF3, ZNF629, MTA1, MAST4, NRAS, IL21, PTGDR2, ZNF233, CDK5RAP1, SLC9C2, VGF, BTBD7, DEF6, GAL3ST1, DDX60, PGK2, CEP55, ZNF865, SLC46A3, ATP6V1B1, FOXP2, FPGT-TNNI3K, DNM1, BCAM, XKR4, GPM6A, LCE4A, IGFBP3, UBR4, TLE4, SLC24A4, ACOX2, PRAME, WWC2, ZBTB17, COPA, CCDC15, TSKS, PLIN4, OR2L5, IRAG2, GPR162, ARHGAP45, CDK13, ARHGEF12, MEN1, IDO2, PROSER2, CCNA1, LAMA1, CARD11, THADA, MBLAC2, ZNF618, ZNF525, MED13L, LRTM3, DHRS9, SLC38A1, FCRL4, SYNE4, TMEM266, STX1B, RPS9, QRFPR, ESS2, ZNF875, RPS19, MAP2, BEAN1, PLCL2, ZNF831, TEX2, GABRB1, KCNG4, DNAH17, ASXL1, ZNF180, OPA1, LMF1, ARAP2, POLR1B, PAPPA, HOXB13, TRPA1, TFDP1, MBD5, CLN5, HELQ, C10orf120, COL8A1, CELF4, FILIP1, COBL, ZNF709, RASGRF1, PARP1, HSF2BP, ZNF256, MRPL10, NPHS1, TRIM4, NEXMIF, CASR, KRT71, NACA2, MITF, ARHGAP15, HPX, LGR5, LYRM4, AMPH, TBC1D10A, EFNA3, PRPF39, EPHA3, NIPBL, CAPNS1, TBC1D15, ZNF573, CLYBL, TINAGL1, TAOK1, FYB1, RAB17, PATJ, GRM1, FGF23, PCGF3, SUPT3H, KCNE1, LCE3C, ZDHHC15, PRSS50, CSMD3, BIN2, MAP3K4, ASB7, TSPEAR, USP19, OSBPL3, MMP16, COPS4, AAR2, PRMT9, RHBDL3, PRICKLE1, POU4F3, ABTB3, TTC6, CCNC, ATG2A, CYP2C9, CUL4A, CACNA1E, PLAA, FAM193B, DCDC2, CACNA1B, VPS37A, F5, MCTP1, NEB, PCDH1, XXYLT1, TFAP4, MYT1L, B4GALNT3, FUT9, GML, CSNK1A1L, IL40, PDIA4, ITGA5, ORC1, ZNF595, CATSPERQ, COL4A4, CSRNP1, ATP11C, ADGRG5, ACTBL2, CSMD2, CST8, LEPR, OSBPL8, DDX60L, CACNA2D3, ARHGAP21, DMRTB1, PEX5L, KRT33B, CILP2, TAS2R16, SLC8B1, ZNF45, MAML3, CRMP1, REM1, CTCFL, PDPN, TRIM6, GPC1, NLGN4Y, SLC9D1, PCF11, ZC3H6, SF3B3, SRRM4, ST18, COX7C, PITX1, C22orf42, ATRX, KIF1A, DRC4, SYCP3, DMRT1, KNSTRN, PREX1, AP3B2, KRT75, FGD5, RGL3, CD55, RNF43, BACH2, LMX1B, SAG, ITIH5, AGAP1, ARHGAP10, FLYWCH1, SPATA31H1, HOXC8, AIPL1, WDR70, PNLIPRP3, SESN3, GNAS, POLR3B, SDCCAG8, RFC1, HID1, FNIP1, CEBPE, NBAS, VANGL2, GARNL3, CRKL, AGBL5, CEP131, HNF1A, RAB23, GDF6, HYCC1, DNAJA4, PAPPA2, C6orf118, CDH7, EHMT1, CEP72, SLC8A3, PRKN, ADCY9, EPHA7, PRKAG3, IGF2BP1, TNRC6C, SRPRA, TRANK1, OR2A25, SPINK5, ZNF79, FGA, PIEZO2, CBX4, TRDN, G6PD, PCDHGA1, JAG2, KRTAP4-3, ABHD2, ZNF845, HECW1, STEAP2, CNTNAP2, PODXL, CLASRP, ANKRD61, ANKRD13A, ALK, CRTAM, DGKZ, ABCC12, PTPN23, MAP10, RRP9, SYT2, EZH2, CNTN4, RNF182, XPNPEP1, ADD2, AOAH, CFAP263, CUX2, INF2, PCDH17, LILRB5, TATDN1, UNC119B, CCDC28A, UBA2, STAP2, EHBP1, CDH18, ETV1, BLCAP, IGFN1, PLCG2, ABI3BP, ADGRB3, HIF1A, ADCYAP1, UGGT1, SORT1, IFT74, STIM1, CCDC117, NEIL3, MLLT3, KDM6A, USH2A, ZNF85, ZNF607, MBNL2, MED16, FAT3, PGR, KHDC1L, BMP6, ADAMTSL1, HEATR1, SALL3, GALNT10, ATP2C2, GRIK5, FRAS1, SCCPDH, PLEKHG4B, KCNH1, PABPC1, ZNF681, KRT34, SSH2, AP1S1, ADRA2A, DDX39A, NID1, UROC1, EDRF1, GTPBP4, FREM2, DNAH5, KLRG1, MPDZ, UBFD1, HDAC9, NAV3, EPPK1, CLCN5, SH3PXD2A, DIAPH3, ARSH, LCE1C, ACTA1, ATP1A2, SRRM1, HDGFL2, PCYOX1, MOV10L1, CFHR5, PRR5L, RGS12, FBXO47, ZNF827, CDH12, ALDH1L1, HARS1, TMEM237, PABPC5, DDX43, HNRNPD, GALNT2, HS3ST6, MACROD2, LRCH2, ZNF28, SCAP, SLC8A1, OR5L2, MDFIC, TENM2, ZNF821, HEATR9, GOLPH3, CDA, EI24, FOXB1, KRTAP4-6, CALB2, EFR3A, SIGLEC1, ESR1, POLE4, FLT4, SLCO1B1, OTOG, AHNAK, CEP290, ALAS1, SNAI1, SCRN3, SCN4B, BIN1, LIMCH1, DOP1A, APC, PER2, USP2, GAPDH, PARP8, NLRP2, NCK2, LYPLAL1, IMPG1, CIT, SMPD3, SCN3A, MICAL2, NUMBL, DCPH1, COL7A1, ADIG, MYBPC2, F13A1, ZNF141, CALM3, WDR62, C8orf48, ABTB2, DLGAP2, MDN1, SHROOM2, RBP3, ACTN2, ZNF468, TOGARAM2, SH3RF2, LYST, NKX6-1, H3C8, SI, TGFB2, CDK7, SMAD2, PKHD1L1, GRAMD1B, HOXA10, ZNF649, DNAJC5, DISP2, ULK2, ASTN1, HERC3, INTU, MSH6, CIBAR2, SCARB2, HOMER2, ANKRD62, ZFP36L2, SRRM5, CLEC12A, ZNF529, PTGS2, CIDEB, POTEA, LRRC4B, KLC2, SPEN, CLEC16A, ARHGEF17, PPFIA2, OR2AK2, SPAG16, NCBP3, ZNF429, GFRA2, KIAA0825, TFEB, SQSTM1, PTPRT, SOX8, PSMB11, POLM, PRH1, COL4A5, NDC80, DNAH3, CD80, ZNF682, MYH4, PCOLCE, CBLN4, CDKN2A, MUC19, NEK10, AUP1, NEGR1, RXFP3, PPP1R21, LCE1E, CEP68, MS4A15, TMC8, PEG10, CAND2, KNOP1, SLC12A7, DZANK1, SIX3, OR1I1, HMCN2, ADAMTS2, ROM1, ZNF549, ROBO4, SDCBP, MMP25, ABCA5, TMEM131, C2CD2, NAV1, ZNF730, MUC16, SPOPL, IVL, STX11, RAB7A, CRYBG3, CYP7A1, ZMAT4, SFRP1, HHLA1, PPP1R16B, SLCO5A1, NOVA1, RTEL1, PCDH10, SEMA3D, DPEP2, MYCBP2, GK, ZNF536, ATP6V0A4, RBL1, TUBGCP2, FGF14, TTN, CAPRIN2, NPAT, DGKG, ACOT8, MUC2, SMTNL2, GULP1, SYNE3, CACNA2D1, ADAM12, ZNF280B, SCN1A, FAN1, SPANXN4, DYNC1LI1, HDAC8, RASA3, TKTL1, GPR83, HKDC1, TRPM4, COPG1, OR5B17, B4GALNT1, PCDHA1, NLGN1, FDPS, SUDS3, SPTAN1, TACC2, PKN1, NUP58, KCNH7, PELI2, TLL1, XDH, ABCC10, KANK3, TRAM1L1, TECPR1, CTNND1, CCER1, PLCL1, EIF4A1, DGCR2, GPRC5B, PRX, NUDCD3, SLC44A3, TCF24, ZNF333, XK, ZHX2, ABCB6, TENM3, ZNF473, SBF2, ZFHX4, NCKAP5, PTPN13, RPS6KA2, SPTBN5, ZFPM1, PDIK1L, MUC6, ILDR1, OLIG1, TSC22D2, VSTM4, KCNA3, CD248, ZNF275, ZSCAN1, ADGRG3, F10, TRPC7, FRY, JPH2, ELP6, GSTZ1, DNAH2, MEX3B, CHD5, MYL11, SLCO1B3, CCDC185, HS3ST3A1, OSMR, TULP1, PHF3, TLE2, ECM1, MED1, TBC1D31, CUL5, SCN9A, REV3L, NEK1, PSAP, NRN1L, SIN3A, AMN1, TM9SF2, RPS6KA3, SYN2, TDRD10, USP27X, PSAT1, TMEM132C, PLXNA4, ADAM22, KIRREL1, ZNF630, ADAMTS13, TEKTL1, HPS3, CDC25C, FKBP5, COL12A1, SLC33A2, CCND1, COCH, KLHDC2, USP9X, CNTNAP5, ZNF790, LAMB4, GEN1, ELOVL1, ADAMTS18, TMEM178A, TEKT5, MAGEC1, TOP2A, CYREN, SLC25A4, HSP90AB1, RELN, FAT1, NSMAF, MARCO, GLG1, ANO1, SMG1, HSPB8, DSCAML1, OR4X1, ALDH1A3, PTPN4, MLX, TUBGCP6, DPYSL5, RBFOX1, RAB3GAP2, NME9, GIGYF2, TMC2, SHOC1, KIF6, GALNT14, ROBO1, EPHA1, PDE6B, LY75, ZNF70, IQCB1, PLEKHG2, RTL1, NRG1, PEX2, KPTN, ELMOD1, CHURC1-FNTB, NUPR2, TSSC4, REP15, PKP4, NOG, OR52H1, NEK8, ZNF254, PLOD2, ZNF415, RABGAP1L, LRRIQ3, CYP2E1, OBSCN, ARL5B, ZNF107, PRKD1, MYBL2, HUWE1, SHANK2, ITGA2B, LCE2B, HOXC13, ZNF732, AUTS2, DNHD1, SNX32, COL5A1, COL6A5, TRPC6, ZDHHC24, ITGB1BP1, IRAG1, CLIC6, MTTP, POLA1, ZNF236, GDF5, KRT74, ADCY1, TTC19, ADAMTS9, DHX30, COL6A3, MCC, DAGLB, REPS2, PGAP6, PTPRH, SEMA6A, RAF1, CNNM1, FBXW11, LCOR, SERTM1, PARPBP, LRRIQ1, HSPG2, NEK4, DMRTC2, TENT5D, SCN5A, RBM47, SLCO2A1, PTEN, MDGA2, ZNF528, FAT4, PSTPIP2, ARID4B, YOD1, KRTAP10-11, PNLIPRP1, H4C8, PDCD2L, TBC1D8B, ASB15, STK40, TAB3, IFT46, KIF7, NKAPL, TLE1, AK5, ZNF626, SLC1A4, GRM3, CBFB, BPI, ANK3, SYNE2, EIF2S3, MGAT5B, RAPH1, GRIK1, GCA, BCR, RPL7A, CAPS2, PPP3CA, PRODH2, ROR1, HEATR4, CAMKK1, RALGPS1, RTBDN, DYNC1H1, SLC5A11, AKR1D1, AGPAT3, RASAL2, IL7, APOBR, ATP10D, IKZF4, FGF6, MAGEB18, MMP8, PRKAG2, RXRG, TMEM9, LMAN2L, SLCO6A1, SEC14L6, PLCB3, LRRK2, DBT, AGBL4, ZNF497, ZNF558, ZNF888, GABRG2, ZNF844, SLC4A7, TTC8, DOCK2, SUGP2, KLF5, MAD1L1, CD37, CARS1, SACK1A, GNAO1, FAM53B, CAMSAP2, HMCN1, WNT7A, KIAA1755, ADGRD1, GPR137C, DMRTA2, SPRR1B, UBE4B, ZNF580, CDK5R1, FAM124A, CACNA1C, IGFBP7, ARHGEF38, MEIS1, CXCR6, GRIA2, RALYL, ST6GAL2, DEFB116, POLQ, GBX1, RPH3A, CHIT1, DDI1, PDE10A, THOC7, KIF20B, USP5, ALDH1L2, ERICH1, NCAM1, PKMYT1, ANKRD6, MTUS2, FARP1, GRIA3, CPNE4, PER1, LRP2, POU3F2, PPP6C, BPIFB4, NALCN, MAPKAP1, TMEM247, KRT25, DUSP22, OVOL2, HOXD9, OR2T6, SMARCA4, PLPP3, CDH5, ZNF133, SENP2, PPFIA4, IKZF3, HCN1, UBE2A, TBC1D22B, LRRC7, CREB1, GTPBP2, WASHC4, CREB3, E2F1, GLI3, ZNF816, SPAG1, SFMBT1, HRCT1, GMNC, FREM1, MMP14, ARID1B, RNF111, LMNTD1, PTPRU, DENND5B, PRKACG, MYO18A, ZNRF3, CC2D2A, ABCA9, ADAMTS16, SPRR1A, MGLL, BAHD1, FAM133A, ADGRE2, BLTP1, AKR1C4, TRPM5, VLDLR, CFAP70, CDH23, DNAH7, PRSS35, NBN, ITPR3, KLHL42, KRTAP9-1, BASP1, GALNT15, TRIM33, DCHS2, ZNF17, TGM5, EIF2B3, ZBED8, MMP2, HR, H3C1, SALL4, PCLO, GPC4, OR8I2, VSIG1, SNX2, H1-7, NUMB, AKNAD1, MIPOL1, KRTAP1-4, LCE1F, FHOD3, TRIO, C1QTNF4, NRK, FOXJ2, SLC1A2, SORCS2, TRIM24, CORO2A, HORMAD1, HAUS6, HEATR6, NPR2, RGR, KCNT1, MGA, CDKL5, TMEM202, INSL6, SLITRK6, AHDC1, VAV1, SLC24A3, UPF3B, SYDE1, NWD1, CCDC124, DUOX1, ADAM7, CHAT, LCE1A, STK32B, POMT2, FLAD1, ZNF540, TFEC, KRT72, YME1L1, SETX, VTN, RNF207, CREB5, PRDM15, ABCA8, SMYD3, FN1, EP300, ZNF708, ERICH6B, MYO7B, ATAD3C, RBM38, NLRP13, MARVELD2, ZNF664, SELENOW, IL10, AHRR, SLC25A12, CTXN2, TAOK3, SETDB1, PAXIP1, TNMD, STARD10, MRPS34, TMEM244, ZFP42, CLVS2, PHKA2, PPP1R9A, UQCRHL, ZNF780A, CLSTN2, ARID2, CACNA2D4, AP1M1, ZNF32, FAM76A, GREB1, TNFRSF8, ADAMTS10, USP34, MAGEB4, FANCB, ARFRP1, PCDH15, GRK7, BCL9L, ATP5PF, CNTD1, CIRBP, MFN1, GSG1L2, JPH3, GATA3, RAB18, CACUL1, WDR17, ZNF423, UNC13C, TYMS, CEP104, SYT16, SEMA6D, ESRRB, PDE4D, TEKTIP1, CRYGB, MRPL12, CA9, C20orf96, SERPINF1, PDE4C, TARS1, POU6F2, ZNF804B, ZBTB48, KIF21A, GALNT18, HHLA2, LCP2, CD163, CASZ1, HTT, UBAP2L, LYPLA2, PLCG1, TBC1D19, ACTR3, RGS22, PRRC2B, FBXO6, TGFBR1, RBM27, DUS3L, MAP3K19, RTN4, MYO7A, CRAMP1, LAMA4, UNC80, MEPCE, SDK1, TUT4, FBXO42, FRK, SYTL1, CDK9, ADCY4, KDM4D, IRF2BP1, SIM1, CHI3L2, FBLN5, OR2L2, SCN4A, ESYT1, TOP1MT, COL11A1, BCAS1, HACD3, INTS6, SARDH, ADH4, SLC1A7, KDSR, ATXN2, GGA1, KCNMA1, KNDC1, TNS2, SBSN, PTPN14, RRH, GSE1, ACTN1, BMPR1B, H3C2, ZNF567, VSTM2L, PRRC2C, KCNK16, PTPRQ, ASH1L, MGAT2, GAA, DISC1, MACF1, AFF3, MRC2, MYH6, ABCA12, GLT1D1, ADAMTS5, GLO1, LIG3, CDS2, ATP8B1, EPN1, ERLEC1, MAGEC3, TP53RK, CDH9, ZNF596, PLEKHG1, CALU, NLRP8, HCLS1, TEX55, THSD4, MBOAT7, DUSP2, ZEB1, MCF2L, TSNARE1, CFAP44, DPY19L4, CEP164, REV1, UBR5, RASGRP4, ZNF776, SCUBE3, MS4A8, LNX2, OGFR, RNF144A, OCEL1, EGFR, CLRN2, TENT5A, PCDHB4, ABCG8, KIZ, SP8, MS4A1, ANKS1B, ACAN, PPIG, COA7, SLC7A4, COL18A1, WDR36, PBX3, GIMAP1, ASTE1, LAYN, EARS2, ADAM23, TEP1, ITPRIPL1, BLNK, ZNF385B, FAM217B, ZSCAN18, RAPGEF5, TECTA, SLC22A16, TRIM7, GRM7, FKBP15, IRS2, QTRT1, MTHFD1L, GANC, ICOSLG, SBNO1, STEAP4, KLHL22, NRXN1, CYP2C18, ATPAF1, RUNX1, WIPF3, ZNF362, CPLANE1, IFNA6, SPO11, MAGEB1, DCAF7, WWP1, FAM81B, MYH7, DPP10, SLC16A8, AEN, PRKCH, VPS72, ZNF577, PTPRN2, TELO2, AKAP9, TBKBP1, ZIC4, ADARB1, LIAT1, CDHR2, C11orf68, ITIH1, IFIH1, NMT2, ZNF157, ANKS6, SCGB2B2, HOXD1, RGS6, HADHB, PDS5B, ZFP3, PZP, ELAVL2, MEGF8, SLC35G2, ADAMTS20, SPATA31E1, KCNH2, THBD, FAM184A, SLC9A9, GDPD5, LILRA4, RAB3D, MYPOP, FAM171A1, ARSF, UBE3A, SLC17A6, CACNA1I, AQR, PRR30, KRT83, SLC7A3, DNAI3, DLEC1, MAGEB3, ZNF583, GPR75, SBF1, MMGT1, NHLH2, TLN2, MED17, USP20, CMKLR1, NTRK3, IGFBP1, LYAR, STEAP3, RAD51C, C6orf120, GEMIN5, KCNIP1, RGMA, CDH2, ZFP64, RIMS1, TP73, LRP1B, WRAP53, PDILT, NTNG2, ACTG2, SOX21, FLRT3, HELZ2, PCDH19, ADAM10, FLRT2, EEFSEC, KRTAP22-2, LMX1A, OR4D11, DRC9, CRACDL, TRPM2, CKAP2, OR4X2, KCNE4, RUNX1T1, SARS2, TOX, C1QTNF6, MPRIP, KRIT1, HOXC4, OVOL1, VOPP1, INPP4A, TAFA5, ATM, PWWP3B, COPS7A, DBN1, THBS1, SPTB, SLC26A9, OR2M2, PTCH1, TMEM52B, PACRGL, CILP, CDKN1B, ZNF518B, SETD1B, CDH11, ZNF521, LILRB3, BOC, CACNA1H, KSR1, NR2F1, ZNF320, HDDC2, NCAN, SENP7, TMPRSS15, IRS4, ATP10A, DGKI, IGDCC4, HHIP, REDIC1, CR2, OR52N5, SLC12A1, ZNF878, CYTIP, AXL, SHC4, KCNMB3, CDIN1, PXDN, USHBP1, DUSP12, HECTD4, KEAP1, CSMD1, ZNF737, SLC6A5, MAGEC2, ZPLD1, SLFN5, KCNK2, SNED1, TENM4, ARHGEF7, LTBP4, MYOF, DHX57, MICAL3, YWHAB, NUP85, ENPEP, PCDHB12, PPP1R12A, ELL, ZNF835, EID2B, CTNNA3, DYNC1I1, TBC1D21, BECN1, STARD9, EYS, ZFP2, H2AZ1, IRAK2, STAG1, NPY4R, SBNO2, COX7A1, MARCHF1, MPPED1, MAK, RHBDD2, GPR141, TRMT44, ACTC1, UNCX, BTBD1, GDF7, NAV2, IGF2, ITGAX, FGFR2, KLHL32, L3MBTL1, KLK8, CARM1, AGRN, ZBTB46, RCOR1, MAP2K4, SIGMAR1, PCARE, SCOC, FER1L5, ENKUR, UPP1, CPT1C, ERV3-1, COL14A1, AXDND1, A2M, KRTAP5-5, KRTAP4-5, GRIA4, TFAP2D, MYO1G, GALNT13, ISL1, MACROH2A2, SRSF3, NT5C1B, TRIML2, SLFN14, NHERF2, TAOK2, SYNCRIP, MSN, RTL9, KCNK10, NPAS4, MAP4K5, CFAP210, MARK1, PIK3CG, ACTN4, SOX13, VPS51, TTC7B, PLEC, B4GALT1, IL17RC, FAM120C, KSR2, TRIOBP, SARM1, LAMA5, SRMS, BLM, LCP1, ERICH5, C1QB, HAAO, KRT15, GSAP, CTDSPL2, PLD5, DNM2, KATNIP, IL11, CHD1L, PSME4, TMEM207, H3C11, RYR2, ASCC3, NUP88, ZNF350, CHERP, SIN3B, AP1G1, CEP128, SETBP1, TUT7, AP3M2, ADGRL3, MYBPC3, PDE1A, REN, BCAS3, TRAPPC9, SEMA3B, LAGE3, RECQL4, SLC39A6, EFEMP1, ZNF92, TCF20, CFH, OR10H1, TMEM216, HIPK2, ASXL3, P3H4, LILRB4, PRP4K, TTK, MMP9, SFMBT2, SMAD9, SASH1, ABCA13, OR4K2, SVEP1, DEFA4, SLC45A4, SMS, PDXP, PGLYRP2, TEAD2, PRKG1, LCORL, NBEAL2, GUCY2D, TGFB3, CDC27, PHKA1, KCNH8, ZNF493, OR2T11, TACR3, SV2A, C8B, PTCHD1, ACOXL, PRR23E, ZNF431, ZFC3H1, EPHA6, POU4F2, CAPN14, ZSCAN30, DENND2B, CAST, ELOVL4, DCDC1, DBR1, PRMT5, USP13, GTF2IRD1, CBX6, DVL2, RDH13, GALNT9, PCBP1, MTOR, ATP11A, EIF2AK1, CNIH3, PTP4A3, MC2R, OLIG2, PADI4, OR52J3, SLAIN2, ACER3, CDH4, NELL2, ATP6V0A2, MIA2, EDC3, OR10H3, BEND3, TTC28, FAM131B, SLC37A1, LACC1, CDC50A, TNKS, FAT2, P3H2, ACAP2, STARD8, ZNF449, PIBF1, CAMK2B, PYCARD, SOX11, MIS18A, MCM7, MAGEA11, LMCD1, MAL, IGFBP5, DDX51, KRAS, PDLIM3, ABCA1, KDM2A, NIPSNAP2, BEND2, RNF144B, NTPCR, PRSS55, NRXN3, MOSPD2, FEZF2, EIF2AK4, ABCD2, KIAA1549L, SLC35F3, PYGB, CYLC2, ZXDB, DUSP9, KDM4B, HINT1, SETD1A, NDST1, DLG1, GLRA3, MX1, CSK, SLC9A2, ZNF71, TCP11L1, ZC3H7B, IDO1, BAHCC1, KIF1B, KRT1, EPN3, SLC6A17, SYT17, DSPP, PTPRO, MAG, GPR37, KRT8, BABAM2, HGSNAT, AMY2B, TMPRSS11A, ARMC5, PLD4, GRIA1, KIAA0408, MTMR4, ONECUT2, TFAP2C, JAKMIP2, ZC3H12D, TRPS1, ARHGAP28, IRF2BPL, CHD8, CPAMD8, PCNX2, CALCR, COL4A1, HEPACAM, DNAJC2, PHLDA3, GK5, PTN, YEATS2, CXCR4
